Paper: PMC10153444
Source: Rummagene, which extracts columns of genes from supplementary tables. Genes are given as human symbols even where the study used another organism, and not in the table's order.

Column: fnins-17-1154446.nxml--Human_protein; fnins-17-1154446.nxml--Alias_for_protein_name
Caption: are encoded by their respective coding-genes (CRMP1 or DPYSL1, DPYSL2, DPYSL3, DPYSL4, and DPYSL5) (**Table 1**)  List of known human DPYSL/CRMP genes and corresponding proteinsCRMP1CRMP2CRMP4CRMP3CRMP5
Genes (5): CRMP1, DPYSL2, DPYSL3, DPYSL4, DPYSL5
